Paper: PMC13809244
Source: Rummagene, which extracts columns of genes from supplementary tables. Genes are given as human symbols even where the study used another organism, and not in the table's order.

Column: v1.xml-Table_1-Gene_s
Genes (21): ARHGAP22 B4GALNT4 CBR1 DDIT4 ELAVL3 GABBR1 GSAP IL1A IZUMO2 LAT MRPL15 NHSL1 NKX2-8 PCDHGA2 PIEZO1 PM20D1 RHBDL2 TCEA2 TNXB ZNF233 ZNF497

Column: 41386_2026_2546_MOESM2_ESM.xlsx-C_Significant_mQTLs-DMR; 41386_2026_2546_MOESM2_ESM.xlsx-D_mQTLs_clumped-DMR
Genes (6): GABBR1 GSAP IL1A PIEZO1 RHBDL2 ZNF233

Column: 41386_2026_2546_MOESM2_ESM.xlsx-E_Control_comparison-DMR; 41386_2026_2546_MOESM2_ESM.xlsx-F_Medication_influence-DMR; 41386_2026_2546_MOESM2_ESM.xlsx-G_Comorbidity_influence-DMR; 41386_2026_2546_MOESM2_ESM.xlsx-H_Saliva-brain_correlation-DMR
Genes (7): ELAVL3 GABBR1 GSAP IL1A PIEZO1 RHBDL2 ZNF233

Column: 41386_2026_2546_MOESM3_ESM.xlsx-A_Top_CpGs_p_1e-5-Gene
Genes (10): AKAP7 C20orf144 COMP KLHDC4 KLK5 PCSK5 PNMT RAB6A SLC20A2 SLC27A1

Column: 41386_2026_2546_MOESM3_ESM.xlsx-C_Significant_mQTLs-DMR; 41386_2026_2546_MOESM3_ESM.xlsx-D_mQTLs_clumped-DMR; 41386_2026_2546_MOESM3_ESM.xlsx-E_Control_comparison-DMR; 41386_2026_2546_MOESM3_ESM.xlsx-F_Medication_influence-DMR; 41386_2026_2546_MOESM3_ESM.xlsx-G_Comorbidity_influence-DMR; and 1 more
Genes (14): ARHGAP22 B4GALNT4 CBR1 DDIT4 GABBR1 IL1A IZUMO2 MRPL15 NHSL1 PCDHGA2 PM20D1 TCEA2 TNXB ZNF497

Column: 41386_2026_2546_MOESM4_ESM.xlsx-A_Top_CpGs_p_1e-5-Gene
Genes (17): AMT ATF1 CCDC157 DTNB FYN IGFALS MSANTD2 PTPA SACM1L SH3BP4 SLC37A1 SLC8B1 SMARCA2 SNX24 TTC28 VSTM2L ZC3H10

Column: 41386_2026_2546_MOESM5_ESM.xlsx-A_DMRs-Gene
Genes (26): ABAT ALG13 ALLC CAPN10 CCDC89 ELAVL3 GABBR1 GAL3ST2 HUWE1 IGF1R IL1A MAP3K6 NOS3 PACSIN1 PEX10 PTPRN2 RAB37 RBPJL RGMA RHBDL2 RWDD2B SRR STPG2 SUN2 TNXB ZC4H2
